Source: Rummagene, which extracts columns of genes from supplementary tables. Genes are given as human symbols even where the study used another organism, and not in the table's order.

Genes (2492): A1BG, A2M, A2ML1, ABCA10, ABCA3, ABCA5, ABCA6, ABCA8, ABCA9, ABCC10, ABCC11, ABCC2, ABCC3, ABCC5, ABCC6, ABCC8, ABCC9, ABCF1, ABHD10, ABL1, ABTB2, ABTB3, ACE, ACIN1, ACRBP, ACSBG1, ACTN4, ADAMTS12, ADAMTS13, ADAMTS2, ADAMTS3, ADAMTS7, ADAMTSL3, ADAR, ADCK5, ADCY10, ADCY5, ADCY9, ADD1, ADD2, ADD3, ADGB, ADGRB1, ADGRB2, ADGRB3, ADGRF5, ADGRG1, ADGRL1, ADGRL2, ADGRL3, ADK, ADNP, ADNP2, ADSS1, AEBP1, AEBP2, AFAP1, AFDN, AFM, AGL, AGO1, AGXT2, AHDC1, AIFM1, AIFM3, AK2, AK7, AK8, AKAP12, AKAP17A, AKAP4, AKAP8L, AKNA, AKNAD1, AKR1B15, ALDH8A1, ALG1, ALK, ALKBH5, ALS2, ALX1, ALYREF, AMER1, AMIGO3, AMOT, AMOTL1, AMOTL2, AMPH, ANAPC15, ANAPC4, ANKAR, ANKLE2, ANKRD1, ANKRD24, ANKRD26, ANKRD30A, ANKRD30B, ANKRD36B, ANKRD50, ANKRD7, ANKS1A, ANO1, ANO10, ANO2, ANO6, ANO8, ANP32A, ANP32B, ANP32E, ANTXR2, AOPEP, AP5Z1, APLP2, APOA5, APOBR, APP, APPBP2, APTX, AQR, AR, ARAP1, ARAP3, ARGLU1, ARHGAP23, ARHGAP25, ARHGAP29, ARHGAP30, ARHGAP31, ARHGAP35, ARHGAP5, ARHGAP6, ARHGEF1, ARHGEF10, ARHGEF11, ARHGEF12, ARHGEF18, ARHGEF25, ARHGEF28, ARHGEF40, ARHGEF5, ARID3A, ARID3C, ARID4B, ARID5B, ARL6IP4, ARMCX5, ARMH4, ARNT, ARPP21, ARRB1, ARX, ASAP1, ASCL1, ASCL2, ASF1A, ASXL1, ASXL2, ATAD2, ATAD2B, ATF1, ATF2, ATF3, ATF5, ATF6, ATG3, ATL3, ATOH1, ATP10A, ATP10B, ATP10D, ATP1A3, ATP1B4, ATP2B1, ATP2C1, ATP6V1A, ATP6V1D, ATP7A, ATP7B, ATP8A2, ATPSCKMT, ATRIP, ATRN, ATXN2, AUH, AUTS2, AXDND1, AXIN2, BACH1, BACH2, BAG1, BAG3, BAG4, BARHL1, BARHL2, BARX1, BATF, BAZ1A, BAZ1B, BAZ2A, BAZ2B, BCAN, BCL11A, BCL11B, BCL2L12, BCL3, BCL6, BCL9, BCL9L, BCLAF1, BCOR, BCORL1, BECN1, BECN2, BHLHE40, BICD2, BICDL1, BICRA, BIN1, BIVM-ERCC5, BLID, BLM, BLOC1S2, BLTP3A, BLTP3B, BLZF1, BMERB1, BMI1, BMP15, BMP6, BMS1, BPIFA3, BRAP, BRCA1, BRD1, BRD2, BRD3, BRD4, BRF1, BRF2, BRINP3, BRIP1, BRMS1, BRPF3, BTBD18, BTBD8, BTG4, BUD13, C12orf60, C14orf93, C16orf86, C19orf44, C1orf141, C1orf167, C22orf23, C3, C4A, C4B, C5, C8orf34, C8orf76, CABLES1, CABP1, CABP2, CABP4, CABP5, CABP7, CACTIN, CADPS, CADPS2, CALM1, CALML3, CAMK4, CAMSAP1, CAMSAP2, CAMTA1, CAMTA2, CANX, CAPRIN1, CARD10, CARD11, CARD14, CARD6, CARMIL1, CARMIL2, CARMIL3, CASKIN1, CASP14, CASP8AP2, CASQ1, CAST, CASZ1, CATIP, CAVIN1, CAVIN2, CBFA2T2, CBFA2T3, CBX1, CBX2, CBX3, CBX5, CBX6, CBX8, CC2D1A, CC2D1B, CC2D2A, CCAR1, CCAR2, CCDC112, CCDC12, CCDC141, CCDC144A, CCDC148, CCDC150, CCDC171, CCDC175, CCDC178, CCDC18, CCDC180, CCDC183, CCDC186, CCDC192, CCDC194, CCDC196, CCDC24, CCDC34, CCDC39, CCDC51, CCDC61, CCDC69, CCDC7, CCDC73, CCDC82, CCDC83, CCDC87, CCDC88B, CCDC9, CCER1, CCNB3, CCNL1, CCNT1, CCNT2, CCP110, CCSER1, CCT2, CCT6A, CCZ1B, CD109, CD163L1, CD2BP2, CD44, CDC23, CDC25A, CDC25B, CDC27, CDC42BPA, CDC42BPB, CDC42BPG, CDC45, CDC5L, CDCA7, CDCA8, CDK11A, CDK11B, CDK12, CDK13, CDK19, CDK6, CDK8, CDKAL1, CDKL5, CDX2, CEBPA, CEBPB, CEBPD, CEBPG, CEBPZ, CECR2, CELF2, CEMIP, CEMIP2, CENPA, CEP131, CEP135, CEP152, CEP162, CEP164, CEP170, CEP170B, CEP57L1, CEP95, CERS3, CFAP210, CFAP418, CFAP43, CFAP45, CFAP53, CFAP65, CFAP70, CFAP74, CFAP92, CFDP1, CFTR, CGAS, CGN, CGNL1, CHAMP1, CHD1, CHD2, CHD4, CHD7, CHD8, CHGA, CHGB, CHIC1, CHIC2, CHML, CHMP4C, CHMP5, CHMP7, CHP1, CHRNA2, CHST3, CIC, CIMIP4, CIP2A, CIZ1, CKAP2L, CLASP1, CLCN1, CLCN6, CLEC17A, CLEC4G, CLIC4, CLIC6, CLIP1, CLIP2, CLOCK, CLSPN, CLSTN2, CLTC, CLTCL1, CMA1, CMTR1, CNBD1, CNBP, CNGA4, CNGB1, CNNM2, CNNM3, CNOT12, CNPY2, CNTLN, CNTNAP4, CNTNAP5, COBL, COG3, COL14A1, COL15A1, COL16A1, COL17A1, COL18A1, COL22A1, COL24A1, COL3A1, COL5A2, COL5A3, COL9A3, COPB1, CPA1, CPAP, CPD, CPLX1, CPLX2, CPLX3, CPS1, CPSF1, CPSF3, CPSF4, CPSF6, CPSF7, CPVL, CRACD, CRACR2B, CRB1, CREB1, CREB3L1, CREB3L3, CREBBP, CREBL2, CREBRF, CRKL, CRNKL1, CROCC2, CRYBG1, CSNK2A1, CSNK2A2IP, CSPP1, CSRNP2, CSRNP3, CSTF2, CSTF2T, CT47A12, CTAGE1, CTAGE9, CTBP1, CTBP2, CTCF, CTCFL, CTDNEP1, CTDSPL2, CTIF, CTNNA3, CTNND2, CTR9, CTTNBP2, CUL4A, CUL4B, CUL7, CUTA, CUX1, CUX2, CWC22, CWC27, CYB5R4, CYB5R5, CYP19A1, CYP21A2, CYP26C1, CYP27B1, CYP2D6, CYP2D7, CYP46A1, CYTH3, DACH1, DACT1, DAGLB, DAPK1, DAXX, DBP, DCAF1, DCAF11, DCAF5, DCAF8L2, DCC, DCP1A, DCPH1, DCTN1, DDAH1, DDB1, DDX10, DDX11, DDX17, DDX19A, DDX24, DDX3X, DDX41, DDX49, DDX5, DDX52, DDX54, DDX59, DDX6, DEK, DENND4B, DEPDC5, DESI2, DEXI, DGCR8, DGKH, DHX16, DHX29, DHX32, DHX40, DHX57, DHX58, DHX8, DHX9, DIAPH1, DIAPH3, DICER1, DIP2A, DIP2B, DIP2C, DIPK1C, DIS3L2, DISC1, DISP1, DISP2, DISP3, DLC1, DLX1, DLX2, DLX6, DMRT2, DMTN, DNAI1, DNAI7, DNAJC10, DNAJC25, DNAJC5, DNAJC5B, DNM1, DNMT1, DNTTIP2, DOT1L, DPYD, DRC11, DRC7, DRC8, DROSHA, DSCC1, DTHD1, DTNB, DUOX2, DUSP9, DYNC1I1, DYNLL2, DZIP3, E2F1, E2F2, E2F3, E2F4, E2F6, E2F7, E2F8, E4F1, EARS2, EBF1, EDC4, EEA1, EED, EEF1G, EEF2KMT, EFCAB5, EFCAB6, EFCAB8, EFTUD2, EGLN2, EGR1, EGR2, EHBP1L1, EHF, EHMT2, EID1, EIF2AK3, EIF2AK4, EIF3A, EIF3B, EIF3D, EIF3G, EIF3H, EIF4A1, EIF4A2, EIF4A3, EIF4ENIF1, EIF4G1, EIF4G2, EIF4G3, EIF5, EIF5B, ELAVL1, ELAVL3, ELF1, ELK1, ELK3, ELK4, ELOA2, ELP1, EMILIN1, ENAH, ENGASE, ENOX1, EOMES, EP300, EPB41L2, EPB41L4A, EPC1, EPRS1, EPSTI1, ERBB3, ERBIN, ERCC2, ERCC3, ERCC4, ERCC5, ERCC6, ERCC6L, ERCC6L2, ERG, ERICH2, ERICH3, ERO1A, ERVV-2, ESCO1, ESF1, ESPN, ESR1, ESR2, ESRRA, ESYT1, ETF1, ETS1, ETS2, ETV1, ETV5, ETV6, ETV7, EVA1C, EVC, EVC2, EVI5L, EVX2, EWSR1, EXOC5, EXOSC10, EYA1, EZH1, EZH2, F13A1, FAM120A, FAM135A, FAM135B, FAM13B, FAM177A1, FAM184A, FAM217B, FAM227B, FAM237A, FAM241A, FAM47A, FAM50A, FAM53C, FAM9A, FANCA, FANCB, FANCC, FANCD2, FANCG, FANCL, FASTKD2, FBH1, FBL, FBLN1, FBLN2, FBXL16, FBXO2, FBXO31, FBXO38, FBXW7, FCHSD1, FCHSD2, FDPS, FECH, FERMT2, FERMT3, FEV, FEZ1, FGA, FGD1, FGD5, FGD6, FGR, FHAD1, FHIP1A, FHOD1, FHOD3, FIBP, FILIP1, FILIP1L, FIP1L1, FKBP4, FKBP8, FLT1, FLT4, FMN1, FMN2, FMNL1, FMNL2, FMR1, FMR1NB, FNBP4, FOS, FOSB, FOSL1, FOSL2, FOXA1, FOXA2, FOXC1, FOXD1, FOXD2, FOXD4L1, FOXD4L3, FOXD4L4, FOXD4L5, FOXD4L6, FOXG1, FOXH1, FOXK1, FOXM1, FOXO3, FOXO4, FOXP1, FOXP2, FOXP3, FOXP4, FRMPD1, FSD1, FSD2, FSIP1, FTO, FUCA2, FUS, FUT2, FXR1, FYB1, FYCO1, GABPA, GABPB1, GADD45B, GALNT17, GAPVD1, GAS2L2, GAS2L3, GATA1, GATA2, GATA3, GATA4, GATA6, GBP4, GC, GCC2, GDA, GDPD2, GEMIN5, GGNBP2, GGT6, GIGYF1, GIMAP6, GIMAP8, GJB2, GJB4, GLI2, GLI3, GLIPR1L2, GLIS1, GMEB1, GMEB2, GNA11, GNAQ, GNAT2, GNAT3, GNG11, GNL2, GNL3, GNPAT, GOLGA1, GOLGA3, GOLGA6L19, GOLGA6L22, GOLGA6L4, GOLGA6L6, GOLGA6L9, GOLGA8A, GOLGA8B, GOLGA8F, GOLGA8H, GOLPH3L, GPAA1, GPATCH8, GPHN, GPKOW, GPR161, GPRASP1, GPS2, GPT2, GRAMD1C, GREB1, GRIN1, GRIN2A, GRIN2B, GRM4, GRPEL1, GRWD1, GSDMA, GSDMD, GSE1, GSG1L2, GSPT1, GTF2B, GTF2F1, GTF3C2, GTF3C6, GTPBP4, GTPBP6, GUCY1A2, GUCY1B1, GYPC, GZF1, H2AX, HAND1, HAP1, HBP1, HCFC1, HDAC1, HDAC2, HDAC3, HDAC6, HDAC8, HDGF, HDGFL2, HEATR3, HECW1, HECW2, HEG1, HELLS, HES1, HEY1, HFM1, HIF1A, HINFP, HIP1, HIRA, HIRIP3, HIVEP1, HLTF, HMGB1, HMGN3, HMGN5, HMGXB3, HMOX1, HNF1B, HNF4A, HNF4G, HNRNPA1, HNRNPA2B1, HNRNPC, HNRNPD, HNRNPK, HNRNPM, HNRNPU, HNRNPUL1, HNRNPUL2, HOMER1, HOOK1, HOXA1, HOXA10, HOXA13, HOXA2, HOXA4, HOXA5, HOXA6, HOXA7, HOXB13, HOXB7, HOXC6, HOXC9, HPS5, HPSE, HRC, HROB, HS1BP3, HSCB, HSD3B7, HSF1, HSP90AA1, HSP90AB1, HSPA2, HSPA4, HSPA5, HSPD1, HTATSF1, ICE2, ID1, IDI1, IFIT1B, IFIT3, IFNAR1, IFNK, IFNL2, IFNL3, IFT140, IFT172, IFT56, IGDCC4, IGF1R, IGF2BP1, IGF2BP2, IGF2BP3, IGSF1, IGSF22, IKBKB, IKZF1, IL13, IL17A, IL17RA, IL17RB, IL17RE, IL25, IL27, IL2RB, IL6ST, ILDR1, ILF3, IMMT, IMPACT, INCENP, INF2, INO80, INSR, INSYN2A, INTS13, INTS4, INTS5, IP6K1, IPO9, IQCB1, IQGAP1, IQGAP2, IQGAP3, IQSEC2, IQUB, IRAG1, IRAG2, IRF1, IRF2BP1, IRF3, IRF4, IRF5, ISM2, ISY1-RAB43, ITGAE, ITGB4, ITIH6, ITPK1, ITPRID1, ITPRID2, ITSN1, ITSN2, JAKMIP1, JAZF1, JCAD, JPH4, JUN, JUNB, JUND, KANK1, KANK3, KANK4, KARS1, KAT14, KAT2A, KAT2B, KAT5, KAT6B, KAT8, KATNIP, KBTBD3, KBTBD4, KCNA6, KCNB1, KCNB2, KCND1, KCNF1, KCNG4, KCNH3, KCNH5, KCNH8, KCNJ12, KCNJ14, KCNJ18, KCNJ6, KCNQ2, KCNQ3, KCNQ4, KCP, KDM1A, KDM1B, KDM2A, KDM4A, KDM4F, KDM5A, KDM5B, KDM5C, KDM5D, KDM6A, KDM6B, KDR, KHDRBS1, KHDRBS2, KHDRBS3, KHSRP, KIAA0232, KIAA0586, KIAA1210, KIDINS220, KIF13A, KIF14, KIF15, KIF18A, KIF1A, KIF1B, KIF20A, KIF20B, KIF21A, KIF21B, KIF24, KIF27, KIF2A, KIF2C, KIF3A, KIF3B, KIF5B, KIF5C, KIF7, KIFC2, KIN, KLF1, KLF18, KLF4, KLF5, KLF6, KLF9, KLHL10, KLHL34, KLHL40, KLRC4, KLRF2, KMT2A, KMT5B, KNDC1, KNSTRN, KRABD2, KRI1, KRT2, KRT222, KRT23, KRT25, KRT28, KRT31, KRT32, KRT40, KRT85, KRT9, KTN1, L1TD1, L2HGDH, L3MBTL2, LAD1, LAMA4, LAMC1, LAMC3, LARGE1, LARP1, LARP1B, LARP4, LARP4B, LARP6, LARP7, LEF1, LEO1, LETM1, LETM2, LGALS16, LGR6, LIFR, LIG1, LIMA1, LIMCH1, LIN28A, LIN28B, LLPH, LMBRD1, LMO2, LMO7, LMOD2, LMTK1, LMTK2, LMTK3, LOC102724594, LONP1, LONRF3, LRP5, LRP6, LRPPRC, LRRC10B, LRRC15, LRRC2, LRRC37A3, LRRC59, LRRC7, LRRC8A, LRRC9, LRRFIP1, LRRIQ1, LRRN4CL, LRSAM1, LSG1, LSM11, LTBP4, LTK, LTN1, LTV1, LUZP1, LY9, LYL1, LZTFL1, LZTS2, MAD2L2, MADD, MAFB, MAFF, MAFK, MAGEB6B, MAGI1, MAGI2, MAGI3, MAN1B1, MAP2, MAP3K1, MAP3K14, MAP3K19, MAP3K4, MAP3K5, MAP3K9, MAP4K1, MAP7D2, MAPDA, MAPK8IP1, MAPK8IP3, MAPKAPK5, MAPKBP1, MARCKS, MARF1, MAST1, MAX, MAZ, MB21D2, MBD3, MBD4, MBD5, MCC, MCM10, MCM2, MCM4, MCM5, MCM7, MCM9, MCMDC2, MCTP1, MDM2, ME1, ME3, MECOM, MED1, MED12, MED14, MED15, MEF2A, MEF2C, MEGF6, MET, METAP2, METTL14, METTL16, METTL3, MFAP1, MFAP3L, MFSD6, MICU3, MINDY4B, MINK1, MIS18A, MITF, MIXL1, MKNK2, MLEC, MLH3, MLKL, MLLT3, MMP1, MNS1, MNT, MON2, MORC1, MORC2, MORC3, MOV10, MPHOSPH9, MPRIP, MRC1, MRC2, MRE11, MRFAP1, MRFAP1L1, MROH1, MROH2A, MROH2B, MRPL44, MRPS27, MSH5, MSH6, MSI1, MSI2, MSN, MST1R, MSX1, MSX2, MTA3, MTCL2, MTERF4, MTHFS, MTHFSD, MTLN, MTMR6, MTMR7, MTR, MTUS2, MUCL3, MXD1, MXD3, MXI1, MYB, MYBBP1A, MYBL2, MYC, MYH14, MYH15, MYH6, MYH7, MYH8, MYL1, MYL10, MYL5, MYO15B, MYO3A, MYO5B, MYO5C, MYOD1, MYOM1, MYOM2, MYOM3, MYRIP, MYSM1, MYT1, MYT1L, MZF1, N4BP2, N4BP3, NAA15, NAA30, NAALADL2, NACAD, NAIP, NALCN, NANOG, NAP1L2, NAP1L5, NAPA, NAPB, NARF, NASP, NAT10, NAV1, NBPF1, NBPF10, NBPF11, NBPF14, NBPF15, NBPF26, NBPF3, NBPF4, NBPF6, NBPF8, NBR1, NCAPD2, NCAPD3, NCAPH, NCBP1, NCBP3, NCKAP5L, NCOA1, NCOA2, NCOA3, NCOA5, NCOA7, NCOR1, NDUFA8, NECAB1, NECTIN1, NEDD1, NEDD4, NEFM, NEK1, NEK4, NEK8, NELFA, NELFB, NELFE, NEMF, NEO1, NES, NEURL4, NEUROD1, NEXMIF, NFAT5, NFATC1, NFATC2IP, NFE2, NFE2L2, NFE2L3, NFIC, NFIX, NFKB1, NFKBIB, NFXL1, NFYA, NFYB, NGDN, NGLY1, NHS, NHSL1, NID2, NINL, NIPBL, NISCH, NKAPD1, NKRF, NKTR, NKX1-1, NKX2-1, NKX2-2, NKX2-5, NKX2-8, NLRP1, NLRP12, NLRP13, NLRP2, NLRP5, NLRP6, NME9, NMI, NMT2, NOAZFP, NOL12, NOL7, NOL8, NOLC1, NOM1, NONO, NOP56, NOP58, NOS1, NOSTRIN, NOTCH1, NPAT, NPC1L1, NPHP1, NPHP3, NPHP4, NPM1, NPM2, NPY5R, NR1D1, NR1I2, NR1I3, NR2F2, NR3C1, NR5A2, NRAP, NRBF2, NRBP1, NRDC, NRF1, NRIP1, NRK, NRXN1, NRXN3, NSD2, NSD3, NSUN7, NT5C2, NT5DC1, NTRK3, NUCB2, NUCLEOLIN, NUDC, NUDT16, NUDT21, NUMA1, NUP133, NUP153, NUP155, NUP160, NUP188, NUP62CL, NUP88, NUTM2A, NUTM2B, NUTM2D, NUTM2E, NUTM2F, NUTM2G, NWD1, NWD2, NYAP1, OBI1, OFD1, OGFR, ORAI2, ORC3, ORC4, OSBP2, OSBPL5, OSCAR, OTUD7B, OTX1, OTX2, OXER1, P3H3, PABPN1, PAGE5, PAK1, PAK3, PALLD, PALM3, PANK2, PANK3, PANX2, PAPPA, PARD3, PARD6B, PARP3, PARP4, PATL2, PATZ1, PAX5, PAXBP1, PBRM1, PBX1, PBX3, PC, PCBP2, PCDH11X, PCDH11Y, PCDHA4, PCDHA5, PCDHA6, PCDHA7, PCDHA8, PCDHB6, PCF11, PCGF6, PDC, PDCL2, PDCL3, PDE3B, PDE4B, PDIA3, PDIA4, PDILT, PDLIM2, PDRG1, PDS5B, PDX1, PDZRN3, PDZRN4, PEAK1, PEG3, PELP1, PER1, PES1, PFKFB1, PFKFB2, PFKFB3, PGBD1, PGR, PHACTR3, PHF14, PHF20, PHF23, PHF8, PHKB, PHKG2, PHLDB1, PHLPP1, PHLPP2, PHRF1, PIBF1, PIGB, PIGS, PIK3AP1, PIK3C2A, PIK3C2B, PIK3C2G, PIK3R4, PIP4K2A, PIP4K2B, PKD1L3, PKD2, PKN1, PKNOX2, PKP1, PLA2G4A, PLA2G4D, PLA2R1, PLB1, PLCB2, PLCD1, PLCG1, PLCH1, PLCH2, PLEKHD1, PLEKHF1, PLEKHG1, PLEKHG2, PLEKHG3, PLEKHG5, PLEKHH1, PLEKHH2, PLEKHO1, PLIN2, PLPPR3, PLXNC1, PMFBP1, PML, PMS1, PNISR, PNMA1, PNMA6A, PNN, PNOC, PNPLA6, PNPLA7, POGK, POGZ, POLA1, POLK, POLR1A, POLR2A, POLR2D, POLR3A, POLR3D, POLR3E, POLR3G, POLR3GL, POSTN, POU2F2, POU5F1, PP2D1, PPARA, PPARG, PPARGC1B, PPFIA3, PPFIBP1, PPIP5K1, PPL, PPM1G, PPP1R13B, PPP1R15A, PPP1R3G, PPP1R9B, PPP2R1A, PPP2R2C, PPP2R3A, PPP2R5B, PPP4R3B, PPP6R1, PPP6R2, PPRC1, PRAG1, PRAM1, PRAMEF22, PRC1, PRCP, PRDM1, PRDM11, PRDM15, PRDM2, PREX1, PREX2, PRG4, PRIM1, PRIMPOL, PRKAB2, PRKAR2B, PRKCSH, PROSER2, PRPF3, PRPF40A, PRPF8, PRPH, PRR29, PRR36, PRR5L, PRX, PSD, PSIP1, PSMA5, PSMA7, PSME1, PTBP1, PTCD1, PTCH1, PTF1A, PTGDR, PTGS1, PTH1R, PTMA, PTMS, PTPA, PTPDC1, PTPN14, PTPN21, PTPN23, PTPRE, PTPRG, PTPRK, PTPRM, PTPRT, PUF60, PUM2, PUS7, PUS7L, PXDN, PXDNL, PYCARD, PYM1, PZP, QKI, QRICH2, R3HCC1, RAB11FIP4, RAB3GAP1, RAB3GAP2, RABEP1, RABGGTA, RAD21, RAD50, RAD54L2, RAD9B, RALBP1, RALGAPB, RALYL, RANBP6, RANGAP1, RAPGEF2, RAPGEF3, RAPGEF4, RAPGEF6, RARG, RASA1, RASEF, RASGRP2, RASGRP4, RASSF8, RB1, RB1CC1, RBBP5, RBFOX2, RBL1, RBL2, RBM10, RBM15, RBM15B, RBM19, RBM22, RBM25, RBM27, RBM28, RBM33, RBM39, RBM42, RBM43, RBM47, RBM6, RBM8A, RBPMS, RBSN, RC3H1, RCAN1, RCOR1, RCSD1, REC8, RELA, RELCH, RERE, RESF1, RESP18, REST, RFC4, RFX1, RFX2, RFX5, RFX7, RGL3, RGPD1, RGPD2, RGPD6, RGPD8, RGS12, RGS22, RHOBTB3, RICTOR, RILPL1, RILPL2, RIMBP3, RIMBP3B, RIMBP3C, RIMS1, RIMS2, RING1, RIOK1, RIOK3, RIPK4, RMND1, RNF113A, RNF17, RNF2, RNF20, RNF214, RNF225, RNF26, RNF41, RNMT, RO60, ROBO1, ROBO2, ROBO3, ROCK1, ROCK2, RORA, RPGRIP1L, RPN1, RPRD2, RPS5, RPS6KA4, RRAGB, RRAGD, RRBP1, RRP12, RRP36, RRP9, RRS1, RSF1, RSPH4A, RSPH6A, RSRC2, RTCB, RTEL1, RTF1, RTL1, RTN1, RTN4, RUFY2, RUFY3, RUNX1, RUNX1T1, RUNX3, RUSC2, RWDD2A, RXRA, SACK1G, SAFB, SAFB2, SALL4, SAMD9, SAMD9L, SAMSN1, SAP30, SAP30BP, SARM1, SART3, SASS6, SBDS, SBF2, SBK1, SBNO1, SBNO2, SCAF1, SCAF11, SCAPER, SCG2, SCN11A, SCRIB, SCRN1, SDF4, SDR42E1, SDS, SEC23A, SEC24B, SEC31A, SEC62, SENP2, SERPINC1, SERTAD1, SETBP1, SETD1A, SETD1B, SETD5, SETDB1, SETDB2, SF3A1, SF3A3, SF3B1, SF3B4, SFPQ, SGMS1, SGSM2, SH2B1, SH2B2, SH3GLB2, SH3RF1, SHANK2, SHANK3, SHC4, SHISA4, SHOC1, SHPRH, SHROOM2, SHROOM4, SIGLEC1, SIN3A, SIPA1L3, SIRT1, SIRT6, SIX5, SKIC3, SKIL, SKOR2, SLAIN2, SLBP, SLC12A5, SLC12A7, SLC24A1, SLC26A6, SLC26A8, SLC27A2, SLC35F6, SLC35G1, SLC39A14, SLC39A6, SLC3A2, SLC44A5, SLC4A1AP, SLC4A3, SLC4A4, SLC4A8, SLC4A9, SLC52A1, SLC52A2, SLC9D1, SLF1, SLFN14, SLFNL1, SLIT1, SLIT2, SLIT3, SLK, SLTM, SLU7, SMAD1, SMAD2, SMAD3, SMAD4, SMAP1, SMARCA2, SMARCA4, SMARCB1, SMARCC1, SMARCC2, SMARCE1, SMC1A, SMC2, SMC3, SMCO2, SMG6, SMIM22, SMIM5, SMNDC1, SMTNL1, SMYD4, SNAI2, SNAPC4, SNRPA1, SNW1, SNX14, SNX21, SOS1, SOS2, SOWAHD, SOX12, SOX17, SOX2, SOX3, SOX4, SP1, SP2, SP4, SPAG1, SPAG9, SPATA1, SPATA20, SPATA31A1, SPATA31A3, SPATA31A5, SPATA31A7, SPATA31D1, SPATA31E1, SPATA31F3, SPATA32, SPC24, SPDEF, SPDYE4, SPECC1, SPECC1L, SPG7, SPHKAP, SPI1, SPIB, SPRYD3, SPTLC2, SPTLC3, SPZ1, SRBD1, SREBF1, SRF, SRGAP1, SRP68, SRPK2, SRPRB, SRRM4, SRRT, SRSF1, SRSF10, SRSF3, SRSF9, SSB, SSH2, SSRP1, SSU72L1, SSU72L2, SSU72L5, ST18, ST20-MTHFS, ST3GAL1, ST7, STAC3, STAG1, STAG2, STAG3, STAM, STARD3NL, STAT1, STAT2, STAT3, STAT4, STAT5A, STAT6, STAU1, STIM1, STK11IP, STK26, STK3, STK36, STK38, STOX1, STRBP, STRC, STRN4, STX10, STX17, STX1A, STX6, STX8, STXBP3, SUB1, SUGP2, SULT6B1, SUMO2, SUPT5H, SUPT6H, SUZ12, SYAP1, SYCE3, SYCP1, SYCP2, SYK, SYMPK, SYNE3, SYNJ1, SYNJ2, SYNM, SYNRG, SYT1, SYT10, SYTL4, TAB2, TACC3, TADA3, TAF1, TAF15, TAF1L, TAF3, TAF6L, TAF7, TAL1, TAOK2, TARBP1, TARBP2, TARDBP, TASOR, TAT, TBC1D10C, TBC1D2B, TBC1D32, TBC1D9B, TBL1X, TBL1XR1, TBP, TBX2, TBX22, TBX3, TBXT, TC2N, TCEANC2, TCF12, TCF21, TCF3, TCF4, TCF7L2, TCHH, TCOF1, TCP11L1, TCP11L2, TCP11X2, TDO2, TDRD9, TEAD1, TEAD2, TEAD4, TEC, TECPR2, TEF, TERF2IP, TESK2, TET3, TEX13A, TEX14, TEX35, TFAM, TFAP2A, TFAP2C, TFCP2L1, TFDP1, TFDP2, TFIP11, TGFBRAP1, THAP1, THAP11, THAP9, THEMIS, THOC2, THRAP3, THUMPD2, TIA1, TIAL1, TIAM1, TICAM2, TIGD1, TIMELESS, TJP1, TLE3, TM4SF1, TM6SF1, TMC1, TMC6, TMEM131L, TMEM132E, TMEM139, TMEM232, TMEM47, TMEM60, TMEM63C, TMEM67, TMEM87A, TMEM87B, TMEM94, TMF1, TMOD3, TMTC1, TMTC2, TMTC3, TMX1, TMX3, TNF, TNFRSF25, TNIK, TNKS, TNMD, TNNT1, TNNT2, TNPO1, TNR, TNRC6A, TNS2, TNS3, TOB1, TOB2, TOGARAM1, TOGARAM2, TOM1, TOM1L2, TOMM22, TONSL, TOP1, TOP2A, TOP2B, TOPAZ1, TOPBP1, TP53, TP63, TP73, TPCN1, TPD52L1, TPM1, TPM2, TPM3, TPM4, TPRN, TRA2A, TRAK1, TRAK2, TRAPPC10, TRAPPC3L, TRAPPC8, TRDN, TRH, TRIM14, TRIM22, TRIM26, TRIM28, TRIM29, TRIM41, TRIM44, TRIM47, TRIM49B, TRIM5, TRIM52, TRIM6-TRIM34, TRIM65, TRIM75, TRIML1, TRMT1, TRMT44, TRO, TROAP, TRPM1, TRPM2, TRPM3, TSC1, TSGA10IP, TSHZ2, TSLIG3C, TSPOAP1, TSPY2, TSPY4, TSPY8, TTBK1, TTC12, TTC14, TTC21A, TTC21B, TTC22, TTC38, TTC5, TTC6, TTI2, TUBB4A, TUBE1, TUBGCP6, TULP4, TUT4, TUT7, TXLNA, TXNDC2, TXNRD1, TYRO3, TYW1B, U2AF1, U2AF2, U2SURP, UACA, UBA5, UBA7, UBAC1, UBASH3A, UBE2H, UBE2Q2, UBE3C, UBN1, UBP1, UBR1, UBR2, UBTF, UBXN1, UBXN4, UGGT1, UGGT2, UNC13A, UNC13B, UNC5CL, UPF2, UPF3B, UQCRH, UQCRHL, URB2, URI1, USF1, USF2, USHBP1, USP16, USP17L12, USP17L2, USP17L21, USP19, USP25, USP26, USP27X, USP28, USP31, USP32, USP35, USP42, USP47, USP49, USP5, USP54, USP6, USPL1, UTP14C, UVSSA, VAT1L, VDR, VEZF1, VGF, VIM, VIRMA, VPS16, VPS37C, VPS53, VPS54, VPS72, VPS8, VSIG10, VSTM4, VWA3A, VWDE, WAPL, WASF1, WASHC2A, WASHC2C, WASL, WDR17, WDR19, WDR24, WDR62, WDR7, WDR97, WIZ, WNK3, WNT7A, WRN, WRNIP1, WWC2, WWC3, XBP1, XIRP1, XPC, XPO4, XRN1, YBX3, YEATS2, YEATS4, YJU2, YY1, ZBED4, ZBED8L, ZBTB1, ZBTB10, ZBTB24, ZBTB33, ZBTB43, ZBTB7A, ZBTB7C, ZC3H11A, ZC3H13, ZC3H6, ZC3H8, ZCRB1, ZDHHC9, ZEB1, ZFP36, ZFP42, ZFTA, ZFX, ZFY, ZFYVE16, ZFYVE9, ZHX1, ZKSCAN1, ZKSCAN3, ZKSCAN5, ZMIZ1, ZMYM1, ZMYM3, ZMYM4, ZMYM6, ZMYND11, ZMYND12, ZMYND15, ZNF142, ZNF143, ZNF165, ZNF174, ZNF18, ZNF184, ZNF202, ZNF213, ZNF215, ZNF217, ZNF250, ZNF263, ZNF266, ZNF274, ZNF280D, ZNF281, ZNF287, ZNF3, ZNF326, ZNF335, ZNF384, ZNF395, ZNF396, ZNF397, ZNF407, ZNF444, ZNF445, ZNF446, ZNF496, ZNF500, ZNF518A, ZNF530, ZNF532, ZNF552, ZNF569, ZNF579, ZNF581, ZNF589, ZNF592, ZNF598, ZNF608, ZNF644, ZNF652, ZNF654, ZNF658, ZNF692, ZNF710, ZNF750, ZNF75D, ZNF771, ZNF777, ZNF790, ZNF827, ZNF83, ZNF830, ZNF831, ZNF84, ZPR1, ZRANB1, ZSCAN10, ZSCAN12, ZSCAN16, ZSCAN20, ZSCAN21, ZSCAN22, ZSCAN23, ZSCAN25, ZSCAN30, ZSCAN31, ZSWIM4, ZSWIM5, ZSWIM6
Column: Table_1.xls-Sheet1-Set
Caption: The original contributions presented in the study are included in the article/ **Supplementary Material**  Click here for additional data file

Paper: PMC9780454
